Source: Rummagene, which extracts columns of genes from supplementary tables. Genes are given as human symbols even where the study used another organism, and not in the table's order.

Genes (920): ZNF211, SMC4, SLC68A1, ERV3-1, GOLIM4, NEMP2, RIDA, RMI1, PPP2R2D, SMUG1, ALDOA, HLA-DRB1, CCDC93, MTG2, GNPTAB, VIRMA, SH2B1, STAP1, TRABD, NCAPG2, LARP1B, NENF, NBPF9, TRAFD1, YME1L1, NXPE3, HEMK1, SUMF2, ZNF600, ODF2L, PPP1R36, ZNF91, KYAT3, ATG14, ASCC1, PI4KB, POP5, RPE, NCOA2, ACCS, UPK3B, CSTPP1, MPHOSPH9, ZC3H13, MANBA, C1GALT1, SPATA24, MLST8, TBXAS1, ZNG1A, ABHD3, NRF1, CDC7, UBAP2, PPP2R5E, LRPPRC, CCDC14, GIT2, MRPL43, IL17RA, XPC, ITIH3, TRMT61A, SLC9A8, MST1, AURKA, ZNF490, PUS3, SYNGR2, RBM23, CASP7, PSPH, TTC13, SMARCA4, IFI27L1, PMPCA, CTSH, NCOA6, SYMPK, CDK5RAP1, ENTPD5, NAA60, KIF24, DOCK8, CCDC62, ACD, GNL3, HLA-DQB1, RASGRP3, DCLRE1B, ZNF248, POFUT2, ATP5MK, GPBP1, ANO9, NEK3, SLC45A3, CLOCK, CNTRL, SETD9, SLC9A3, IRF4, JADE2, KIAA1549L, RBMXL1, MKNK2, TNIP2, DNASE1, CCDC163, TMED5, IL15RA, TRIP10, USP10, LGALS9, CALCOCO2, CSGALNACT2, CLDN15, PPIL2, RUMY2, KIAA0586, ZNFX1, STK33, PDXDC1, INTS4, PRR7, ANAPC7, ERLEC1, GIPR, ZFAND4, SIRPA, HLA-DQA2, MROH8, SRA1, HNRNPC, HNRNPK, NPIPB8, AHNAK, FAM177A1, PTPN9, SH3YL1, RRP15, NDUFAF8, TSFM, KLHDC4, ZNF69, ARID2, NUDT14, NPIPA1, ZNF138, SETD1B, GIMAP8, HLA-DRB5, RIC3, IL15, ANTKMT, CCDC66, NDUFB1, RTEL1, NTPCR, XPNPEP3, POU2AF1, ELMO1, ATM, CEP57, NIPAL2, ZNF232, CCHCR1, CLNK, IRAK4, ATXN3, IFI44L, ZNF28, NOD1, STRBP, RHOH, PGS1, NPEPL1, MAST3, MRPS18C, NDUFA3, THEMIS2, THBS3, CCZ1, FOXN3, CARS1, GLDC, TEX9, EPM2AIP1, PRELID3B, ZKSCAN4, RNF185, SIGLEC14, DSCC1, ENOSF1, IL12RB1, POC5, PMF1-BGLAP, ALMS1, DYM, TRAF3IP3, TMEM119, CAPN3, ACSF3, PARL, NOC2L, LY75, BLK, IRF5, CD163L1, HDLBP, QSOX2, MFN1, SIK3, HFE, CAMTA1, PPA2, PTGES3, PSMA4, OS9, INVS, ATAD3B, LSM3, ARSB, POLD3, SGSM3, NUP88, FCRLA, PCSK7, PSD4, EIF4ENIF1, BAG6, SRP14, EMID1, NINL, ALG11, SETX, EIF2AK4, POLR2J3, HERC2, ATG4B, PHF11, SLC6A4, PARP9, EPDR1, CENPP, SPSB2, CCNI2, ZFP91, CPNE3, MSH5, GPATCH4, TAF6, ATP13A3, GCAT, CHCHD10, SAT2, PCNX3, PTP4A3, GPANK1, DIP2B, MNT, CATSPER2, RMDN1, NOMO1, WASHC2C, SYCP2L, FXYD2, LZIC, SURF1, TMOD3, NMRAL1, TES, ZNF146, ASB3, SEC16A, RGS13, BCL2A1, LAMTOR4, AP3D1, ZSCAN26, UGGT2, ZNF23, TTL, SULT1A1, CEP63, IRF3, PBRM1, ADAP1, RPS2, ZNF93, UVSSA, DMAC2, TRIM5, INTS8, CUEDC2, SMG5, POLR1A, ZNF710, TRPC4AP, OSTC, SP140, M6PR, TMEM116, RSU1, PCM1, ADAR, FAS, PLXNB2, ARL6IP4, ZNF888, ATXN2L, ELP6, ANKLE2, ZNF37A, ORAI2, SIDT1, DNASE1L3, RSPRY1, FANCL, HIBCH, ULK4, OAS1, MGRN1, ZNF320, TLR1, ELP1, RPL41, FRA10AC1, NCF4, SLC12A7, TCF25, D2HGDH, MUTYH, HLA-DQB3, GATC, CTNNBL1, BTN3A3, SYNRG, DPY19L3, MAPK12, ADAT1, SHMT1, CLEC2D, TRIM38, TOMM7, AP1G2, MCAT, ARSA, DIDO1, MAP2K3, TBC1D31, TRIM65, CENPN, NME1, QTRT2, XAF1, ZDHHC4, THEM4, ZBTB18, ITGB2, JOSD1, ATAD3A, DDHD1, PILRA, UROS, NMD3, KIAA0040, TCHP, ARHGAP9, NPHP1, ACP1, HIBADH, FANCA, TNIK, BROX, VAMP5, COA1, GDAP2, KHK, ZFP57, STK4, APOBEC3H, ERN1, NAAA, SNX19, MON1B, TNFRSF1A, KLHL5, DPEP2, SERGEF, CRELD2, ILDR1, TMEM17, FRMD8, TCTN3, MYO18A, CPNE7, STARD7, DDX39B, SLC26A6, MIA3, MTARC2, PDCD11, SEC23IP, NPIPA6, CCDC88C, NBPF26, AXIN1, VMA12, STAG3, CNDP2, ANKRD36, SLC24A1, COL5A2, ENTPD6, KAT5, EXO1, RRP7A, RER1, RGP1, CDK11A, PKD2, DELE1, WASHC3, KDM4C, PSMG4, GGA1, STAU1, FBRSL1, ZNF678, MMP24OS, DEPDC5, OAS3, CHKB, HDHD5, PHTF1, MAN2C1, GBP3, DENND3, SETDB2, DRAM2, HAGH, GPSM3, RECQL4, DENND2B, C11orf21, TLE5, CENPM, EXOSC9, PSME3IP1, EBAG9, UGT2B17, CCZ1B, JAK2, ZNF585A, SRP54, CANT1, BIRC5, IFNAR1, RBM25, CPNE8, STYXL1, RHOT2, PYGB, ITPA, LMF2, PROSER3, TNKS2, CYFIP2, MTMR2, ATP5MC2, GLCCI1, STARD3NL, CEP290, DGAT2, TP53I13, ZSCAN21, TNIP1, LYSMD4, ATP11A, MFSD6, RPGRIP1L, RNF123, PAM, ING5, NUBP1, NAE1, SSBP3, ZNF283, SFXN2, SYNE2, MRPL55, NFKB1, TLK1, BCKDHA, TEDC2, DTNBP1, EHBP1L1, PDPR, PEX1, HLA-C, DUSP18, POLR2J2, CYRIB, LANCL1, RCCD1, GMIP, CHTF18, ZNG1B, IFT74, JMJD7-PLA2G4B, ZKSCAN1, SLC35F5, IP6K2, TMEM44, KDM5A, PPP6R2, ICAM3, UBTF, VPS9D1, RAP1A, MYO1G, DENND6B, ARFGAP2, MYBL2, NAPRT, TTC19, CDKL1, RBM19, FCGR2A, ERGIC3, ENDOG, CYP4V2, SNIP1, DROSHA, ANKRD28, IPO11, ZSWIM5, S1PR1, RBMS2, VARS2, GOLGA8A, SPNS3, CPNE1, APOM, TYW1B, COG4, MCM3AP, KIF3A, H4C8, ANAPC13, DZANK1, AGL, SNAP47, EFCAB13, CEP131, PIGH, HACD4, SIRT5, RFWD3, MAPDA, ZNF599, ZNF276, SFI1, MUC1, DBI, TAF1C, CFDP1, CLYBL, MEF2B, IMMP2L, FLNB, C4B, METTL1, POLR1G, PTK2, CASP8, MADD, TTC39B, ARHGEF12, MECR, HSBP1L1, POM121, ABCC1, FBXW8, EMC10, BTN2A2, TSC2, TMEM106C, POLR1B, FAM167A, SPG7, EIF3C, ARPC1B, DCAF4, CARD9, PILRB, STING1, CAPG, RIBC2, HDAC3, TBC1D1, GNL2, VRK1, PPIE, PTCH1, FKRP, CTU2, STX2, NUB1, UBE2F, ZBTB1, ATP6V0B, ZNF774, HLA-A, GTF2H1, CAPN2, SLFN13, CAMTA2, AKIP1, SPATS2L, TMEM156, STYX, ZNHIT6, NME2, NQO2, FAM86B2, SLC43A3, PRMT7, TMEM43, GARNL3, COQ9, OIP5, FBXO7, MXRA7, GUF1, ZNF468, UQCRQ, MBTPS1, TLR6, DPF1, PRORP, ST6GAL1, FAM53A, NAA38, IFIH1, NIN, KMT5A, USP40, PRKAR1B, COX15, CERS5, WWP1, CAST, NDUFAF7, UBE2E2, TTC12, SCLY, CWF19L2, TRIP12, UPF3A, BAX, SUN1, MKNK1, CENPS, RPL17, NUPR2, GNPNAT1, ORMDL1, SUSD3, MEF2D, CCDC9, MTMR14, WASHC1, IQCB1, MIA2, FAM111A, SCAMP3, CNN2, DEMA1, ZDHHC8, BACC1, APLP1, TMEM263, MYO19, PHLDB3, TIMMDC1, METTL26, GCH1, ZNF544, GFPT1, VASH2, GBP1, RPLP0, SLC7A7, FANCI, TRAF1, ASPH, DMXL1, ERICH5, ICAM1, EDEM3, UBE3B, HLA-DQB2, LPAR6, CD226, CCDC134, ANKRD36C, TVP23A, NUDT2, CLSTN3, HAPLN3, MRPL37, HMGCR, XAB2, TLR10, TCF19, CALML4, HMMR, SLC35E2B, FAM221A, SFSWAP, CTC1, TPGS2, GNAS, RIPOR1, STX16, ERICH1, TBC1D10C, NAA25, CAPZA1, CEBPZOS, CCDC125, IFT140, PIGQ, HLA-E, CWC27, ZNF33A, HLA-F, MRE11, C2orf92, CDK11B, NADSYN1, LST1, SZT2, ULK3, HLA-G, RDM1, ALOX5, ZSWIM7, ERAP2, PRKD3, GTF3A, TEC, U2AF1L4, TMEM248, CCDC159, AP1B1, SMARCAL1, NPIPA3, SDF4, NDUFAF6, CYP2D7, PLCG2, ANKRD36B, CD40, CCND2, LRRC23, INPP5B, PARPBP, ERAP1, ACACA, MINK1, SCAMP5, CMC2, PIGU, DTX2, CDAN1, ENTPD1, REXO1, CCDC18, PCGF3, GOSR2, CDKAL1, CHMP1A, EEF1AKMT2, FCGR2C, IL18R1, INPP1, TRIM26, TNFAIP2, MTHFR, CLP1, RNASEH1, UQCRC2, HLA-DQA1, AIFM2, NBPF8, PRMT1, NOSIP, SLC38A1, ZKSCAN8, RANGAP1, ST7L, GOLGA8B, YAE1, AKR1A1, TMEM175, HERC4, LTBP4, TFDP1, TMC8, H6PD, ASL, CLHC1, SIGLEC5, CASP14, MMD, FTCDNL1, MFSD12, PEPD, SLC25A23, WAC, KLHL18, TMC6, FAM120AOS, BCR, ZNF506, C4orf33, MRPL11, EIF3B, PACC1, ERCC5, IL21R, TYMP, MAP3K14, DBF4, OCIAD2, SLC2A3, OPA1, INO80E, WARS1, ITGB7, INTS14, CHLSN, TAPBPL, NFATC1, RBIS, CD55, MRPS6, RPL8, BPTF, NBEAL2, INO80B, HAAO, MICB, DR1, DAGLB, GSDMB, KHNYN, FECH, SMC2, UGT2B15, SLC30A6, MDC1, NPRL3, TMEM18, CLN8, UQCC6, IPO4, SPATA33, MCOLN2, PMM2, ARHGAP31, COX14, SELENOO, CD37, FDPS, CCDC91, DCTN2, CELF1, MS4A7, C1orf54, CHEK1, DCUN1D4, CTBP1, FCGR2B, NPIPA5, NFYC, IKZF1, APOBEC3D, NBPF10, SIRAL2, B4GALT4, ZNF79, MTIF3, DTYMK, WIPI1, GOLGA6L9, COA8, STAMBP, POLR1H, XRCC3, GFM1, SPIB, SLC3A2, MICA, STARD4, NCR3, NAB1, HLA-B, GLYCTK, DDTL, DCPS, PARP12, SNX11, MRPS34, CDC16, SLC25A26, NDUFA12
Column: mmc8.xlsx-DataS7c-Unnamed_17

Genes (689): NT5C2, DDOST, GNGT2, KNTC1, CCT3, SEC23IP, ATP6V0B, MTRR, PRIM2, APOL1, CEP57, FERMT3, SAMHD1, ERCC4, NME1, FCRLA, DELE1, CISD2, CPNE3, SLC39A13, RAP1GDS1, MLH3, C2CD2, PANX1, TIMM10, AGPAT5, MRPL43, DCLRE1B, ZDHHC21, TMC8, DR1, SF3B2, FADD, FAM24B, CEBPZOS, MAT2B, CD40, MYO19, IPO4, TTC17, SPC25, MARCHF7, PMF1, GBP3, PPP2R5E, PTCD1, SLC35A1, OCIAD2, CD226, ALDOC, MPHOSPH9, FARP2, PPP6R2, CFAP54, PEF1, USP36, CENPN, MAPRE2, UQCRC2, MSL1, CDKN1A, PPP2R5A, ZNG1B, RPGRIP1L, SUSD3, SIGLEC14, ZNF567, PPIF, ALG8, ELF1, RALGAPA1, CCND2, C12orf43, CCDC9, FDFT1, PARP9, CD164, ASB1, PTPMT1, CDK11A, COA1, OAS1, WASHC2C, PGAP3, TOR3A, NCAPG, KIAA0753, RASGRP3, RNF185, CHST11, STING1, CD58, DDX39B, GBP1, SPRYD3, TESPA1, FYCO1, PLD1, HDAC3, ZNF283, ARHGEF18, GPS1, ZMYND11, WDR55, PRPSAP2, PRMT2, AP4B1, SUSD1, TNFRSF1A, PMS1, WDR41, FNBP4, UMAD1, TMEM129, GOLT1B, ZNF589, PHTF2, PPIE, DDB2, LGALS9, PKHD1L1, TSPAN17, INO80E, JOSD1, TNF, SPTBN1, TRIM66, WDFY2, MRPS6, NDUFAF7, CLEC2D, SNIP1, PPM1K, C1QBP, PIP5K1A, ETFA, CAV2, LSP1, MSH6, CYRIB, MARS1, GPHN, ACADVL, CYB5A, SS18, TMEM248, TPCN2, ZNF468, NOD1, UBE2Z, BANF1, HUS1, PGBD1, FUBP3, MON1B, CCDC18, MLST8, CD320, PTPN22, MICAL3, THEM4, TRAF4, TAF1A, SETD4, COP1, KYAT3, KLHL18, FANCL, DDT, C1GALT1, SAT2, NMD3, GSDMD, POLD3, VPS53, RPS6KB1, DDHD1, ABCF3, RBCK1, RNF123, CDC123, NCOA2, ZC3H12D, ZDHHC7, TM2D2, BTN3A3, GRK2, HNRNPUL2, HP1BP3, XPC, TCF25, UBE2D3, RBM23, SNRPG, MRPL42, GIT2, RPUSD4, MRPS16, ZNG1A, PLAC8, TGS1, NBEAL2, ABCF1, PCM1, ERGIC1, NMRAL1, MRPS34, ICAM3, MAIP1, SPG7, POC5, TAPBPL, EXOSC6, ARHGAP26, NCLN, AURKAIP1, OS9, RNF7, ZNF232, TYW1B, HMGN4, CLPTM1, MYO5A, COG4, COMMD3, RNF11, PSMC6, ZFAT, PARP14, TMEM18, USP16, SNX19, ISG20, SPRYD4, ING5, EBAG9, FANCA, BTN2A1, HLA-C, IL6ST, FKRP, ARMH3, ERLEC1, BNIP2, SEC16A, PRDX6, CTNNBL1, QTGAL, SCP2, SERPINB1, PEX6, TCTN3, DUSP16, SLC43A3, ARPC5L, IGF2R, MOV10, ATG16L1, TUT7, TCHP, GOLIM4, BAZ1B, MRS2, FTSJ3, IRF4, SETD9, RMDN1, ADAT1, NCALD, FASN, TPRKB, NOMO3, POLE, DTX3L, ASRGL1, FAM76B, KDM4C, GINS2, SMARCC1, RFTN1, ZNF84, PTK2B, PSEN2, STYXL1, GALNT14, IFIH1, METTL3, SYNGR2, MAP4K1, FCGR2B, MFSD1, SRP54, TRIP12, RPP40, TLR1, TRPC4AP, PRKAR1B, TIMCC, SPIDR, EOGT, H2AZ2, TMEM106C, ST7L, ZCCHC4, ST8SIA4, TBCD, ZNF254, CDK5RAP2, MADD, STX16, SEC22B, ICAM1, SMAP2, ZNF419, TRAPPC2L, AKIRIN1, YWHAB, EPDR1, PWP1, NFYC, POLR2B, RAB1B, RALGDS, CDKN2C, TRMT10A, CDCA2, TRIM38, DENND3, NMT1, TCF19, INTS8, ILRUN, PLEK, STK4, PPIP5K2, SAYSD1, MYBL2, ZNF600, COX5A, WARS1, AP2M1, SLC25A22, CCDC32, SNX14, CDK5RAP1, USP8, JADE2, HDLBP, PLXNB2, MATCAP1, SREK1, GMIP, PCYOX1, RNF26, CTNNA1, CPNE1, PPP1R2, SLAIN2, GCH1, HMGCR, PRC1, DOT1L, PHTF1, MYO1G, DMAC2, ZNF180, SCAMP3, ITPA, CDC42SE2, SORD, POM121, ZDHHC6, OASL, ARAP1, TRIB3, PCGF3, MPZL3, ERAP1, QRSL1, BTN3A2, ABCC4, PAPOLG, XRCC3, PNPO, INPP5D, GSS, TUBB, CHDH, SOD2, AURKA, CRELD2, BCL2L11, IL17RB, VMA12, CCDC88B, KLHL26, CNOT2, TFRC, NOB1, ZC3H13, PARP10, SURF6, LY75, DLGAP5, CHAF1A, SUPT4H1, APOBEC3B, ERGIC3, PAWR, PSD4, FECH, B4GALT4, TEFM, MICAL1, OAS3, COPE, UBE2L3, EIF2AK4, RPS16, ADA2, TAP2, ZSCAN12, ARL6IP4, EFCAB11, FCGR2C, PIGQ, CDC7, EIF3H, ACP1, PDPR, CWF19L2, SCFD1, EMG1, FCRL5, PPIL2, DIDO1, ANKLE2, POU2AF1, DCAF1, CDK11B, RFWD3, POP5, ANKRD13A, TYK2, DDX18, CNN2, NDUFA6, ITPR3, FAM111A, SKIC2, PRKAR1A, CSTF2T, TRABD, NPRL3, TBC1D31, TMBIM1, TFCP2, RANGAP1, HLA-E, POLK, IGHMBP2, ATG4B, CCDC88C, SUN1, FAM111B, GUF1, POFUT3, GPANK1, BCL2A1, MICB, CCDC14, NREP, YWHAG, ORAI2, CDCA4, GATAD2A, ATAD3B, MRPS15, UROS, HLA-B, TMEM106B, HLTF, HLA-DPB1, SH2B1, MRPL11, HLA-A, TRAFD1, INTS7, TES, INTS14, ELMO1, CIAO1, HLA-F, TMEM43, GSDME, SUMF2, GDI2, WARS2, MCAT, SLC7A6, MINK1, KIAA0040, MED24, NAPRT, DRAM2, TOR1AIP1, RHOH, NCOR2, LIN52, HFE, DOK3, ARID3B, H3-3A, STAU1, TAOK2, MTIF2, SNX11, ST6GAL1, RPL17, SYT11, GINS1, FDPS, SPATS2L, HAGH, CCDC125, MED22, PLCG2, SLF1, WIPI1, CCDC91, MRPL37, FKBP5, GGPS1, PPP2R3C, RPL18, ITGB2, ARFGAP2, PDXDC1, NPLOC4, NDUFAF8, IRF5, POLR2E, VKORC1L1, RPL8, CIAO3, HLA-DQA1, TBC1D1, FAM216A, GATB, THEMIS2, SYNRG, IFI16, DBF4B, IARS1, NADSYN1, DHCR7, G3BP1, ZFP91, EEF1AKMT2, ZBTB1, NFKB1, ZNF79, SDCCAG8, LRRK2, UIMC1, IFI44L, ZNF155, HLA-DQB1, RNPS1, NAB1, ZSCAN21, ORMDL1, LMF2, YWHAZ, LRRC8C, ACO2, ZFAND4, SFMBT2, EXOSC9, NCAPG2, PTPN4, ELL2, CHTF18, CCDC69, NTPCR, PARPBP, TNKS2, SLC25A26, COMMD2, SIDT2, TRIM26, ABL1, COPS3, PIGF, CYBC1, INTS10, CHLSN, TACC3, PSMA4, MRPS21, GZF1, KDELR2, CAP1, RNF114, THUMPD3, KDM2B, XPNPEP3, BUD23, RMI1, U2AF2, PHF5A, CHEK1, SLFN13, CTSH, EMID1, PGS1, MFN1, DAG1, MRPL19, ACSF3, CPNE8, ASL, ATP2A3, QTRT2, IFNAR1, AUP1, STK33, STXBP4, CDC16, TMA16, HMMR, STAP1, MED8, RSU1, EIF4ENIF1, WDR36, SFXN2, C17orf75, RHOT2, LPCAT1, FRMD8, ZNHIT6, CAMTA2, NSUN4, GALC, SLC39A8, TMBIM6, YTHDC2, GGA2, CAST, SLC35E2B, IL12RB1, DDX27, DENND1A, HLA-DRB1, SLC68A1, HNRNPK, VAC14, ZNF211, FAS, MRM2, GFM1, SNUPN, SETDB2, CSTPP1, SENP1, FASTKD3, ARHGAP19, PPP1R16B, SGSM3, TIPRL, SIDT1, STAT6, MSTO1, HLA-DOA, HLA-DPA1, HLA-DOB, MAPKAPK3, FLVCR1, ARHGEF7, SPIB, SLC3A2, IL21R, GNPTAB, CRY2, ITGA4, QSOX2, TAF6, LIME1
Column: mmc8.xlsx-DataS7d-Unnamed_18

Genes (26): HLA-C, CCDC18, OAS1, ACSF3, AIMP1, TNF, ZSCAN21, ICAM1, HFE, MICB, NSF, HLA-DRB1, MSTO1, MX1, FYCO1, TYK2, HLA-DQA1, HLA-DQB1, HLA-A, ICAM3, HLA-B, DR1, ZCCHC4, MED24, TCF19, DDX39B
Column: mmc8.xlsx-DataS7e-Unnamed_16

Paper: PMC11602592 (part 4 of 4)
